Paper: PMC12430802
Gene lists read by software from the paper's tables and supplementary files (Rummagene). Names were converted to human gene symbols, whatever the organism studied; row order is not kept.

Column: plants-14-02688.nxml-Table_4-Treatment
Genes (5): CSTB, EPM2A, KCTD7, PRICKLE2, SCARB2
